Gene lists read by software from the paper's tables and supplementary files (Rummagene). Names were converted to human gene symbols, whatever the organism studied; row order is not kept.

Genes (5): ENPP1, GCK, HHEX, KCNJ11, TCF7L2
Column: 1471-2350-10-33.nxml--Gene_SNP; 1471-2350-10-33.nxml--Gene_name
Caption: the allelic frequencies of each SNP tested in our study, as indicated in Table **3**  Minimum effect size detected with a statistical power of 80% in the study sampleTCF7L2KCNJ11GCKHHEXENPP1

Paper: PMC2678106
